Gene lists read by software from the paper's tables and supplementary files (Rummagene). Names were converted to human gene symbols, whatever the organism studied; row order is not kept.

Genes (5): ATP1A4 CACNA1E CASQ1 KCNJ10 KCNJ9
Column: 1471-2350-8-57.nxml--GENE
Caption: for each SNP and the dinucleotide repeat were designed by utilizing Primer Express™ v **2**  Primer sequences utilized for SNP and CA polymorphism PCR amplicationKCNJ10KCNJ9ATP1A4CASQ1FasL (CA Rpt)CACNA1E

Paper: PMC2034370
